Paper: PMC3852380
Source: Rummagene, which extracts columns of genes from supplementary tables. Genes are given as human symbols even where the study used another organism, and not in the table's order.

Column: 2173.nxml--Gene_Name
Caption: is among these, as are several of its known targets, including PRDM1 and SOCS3 (**Table 5**)  Selected differentially expressed genes with associated STAT3 peaksIncreased ABC binding and expressionAPOL2BATFBCL2A1CXCR5IL-6IL-10IL-10RAIL-12AIL-2RBSOCS3STAT3PIM2PRDM1NFKBIZIncreased GCB binding and expressionABI3MYBL1TRIB2Mixed binding and expressionCD22
Genes (18): TRIB2, APOL2, CXCR5, BCL2A1, IL12A, PRDM1, PIM2, IL6, ABI3, CD22, NFKBIZ, SOCS3, IL10RA, STAT3, BATF, MYBL1, IL10, IL2RB
